Paper: PMC8506969 (part 2 of 2)
Source: Rummagene, which extracts columns of genes from supplementary tables. Genes are given as human symbols even where the study used another organism, and not in the table's order.

Column: mmc5.xlsx-Table_S4-Table_S4_List_of_100_common_genes_among_Table_S1-3_related_to_Figure_1A
Caption: common genes among these selected genes (Figure 1A and Tables S1, S2, S3, and **S4**)  Table S4. List of 100 common genes among Tables S1–S3, related to Figure 1A
Genes (95): NXN E2F7 ELK3 KRT18 LIFR CDKL5 GNPAT PPP4R2 CKAP2L RAB31 ECHDC1 TGFBR2 ST6GAL1 MB21D2 TNKS2 BHLHE40 HMGCR TAB2 ISCU BCAS2 RNF125 DCPH1 MBOAT1 CILK1 KMT5A RALB LIMA1 RHOBTB3 MRS2 DDAH1 UPP1 ENTPD7 GTF2A1 EIF1AY SLC38A1 INSIG1 SPAST ANXA3 DBI MTMR12 RICTOR GADD45B P4HA1 OR4C13 MLLT3 ASXL2 ASAP2 PLEKHA3 ATP6V0A2 XPO4 GPRC5A RUFY2 ARHGAP29 KDM1B ELF1 CFAP97D1 PELI1 FUNDC2 SLMAP IDI1 BAMBI DTWD1 RNF38 C18orf21 RIMOC1 RAD1 CHST11 HMGB1 NFE2L3 BCAR3 GPN1 CHKA STX3 PLPP3 XPOT NEO1 ACAT2 PYROXD1 PTEN REPS2 TGM2 MSMO1 MCM9 FHIP2A LGR4 C5orf22 ZNF140 ZNF639 PPP1R15B RBMS1 CHIC2 PCID2 EID3 RMND5A HMGCS1

Column: mmc3.xlsx-Table_S2-Unnamed_2
Caption: diagram indicated 100 common genes among these selected genes (Figure 1A and Tables S1, **S2**)  Table S2. List of 3,301 downregulated genes by NRF3 knockdown in HCT116 cells (Fold change ≤−1.26), related to Figure 1A
Genes (2484): RICTOR ELF3 PHF3 KIF15 ADAM17 RSF1 PIAS1 SC5D APOLD1 CDC25B NAA15 UBE2A HMGCL CLDN22 CDCA3 MYH15 AP4M1 CACUL1 MVK DCPH1 SPDL1 CYSLTR2 DYNC2I1 APH1A CPEB3 ELMO2 GNRH1 RNF25 ACSL3 ACOX3 MRPS18A SLC38A9 MRPL46 SUN3 OR1E2 KPNA4 MTDH CCNB1 CCDC93 REEP4 CDKN2A CSTF1 RSBN1 ELF1 SYNJ1 CNIH1 LCLAT1 RHEBL1 RRH VPS33B DPY19L1 ARL6 NOL9 IFT74 DHX29 NCEH1 NOL8 PAPOLA RNF6 USP24 GMFB TSPAN14 LRRFIP2 NFATC2 LASP1 FIGLA MAD2L1BP PFKFB2 FERRY3 LFNG NKRF FBXO27 RINT1 ZNF782 TDRD7 PKN2 KDELR3 HIKESHI RNF125 MOK SPSB1 GPATCH4 ARHGEF39 FMN1 TNS4 VAMP4 SAMHD1 ZFP1 TOGARAM1 WDFY1 RPF2 DSN1 COPS7B ALDH8A1 POMT2 NEK7 COMMD1 USP50 DDX41 PKIB KCTD10 PDE5A LCOR TMEM109 ALKBH7 DGUOK ORM2 RACGAP1 ZNF136 DHX57 DAAM1 ANKRD42 GSN ZCRB1 ZMPSTE24 BCOR SMG8 CENPQ CDC26 BRCC3 SPINT3 ADIPOR2 HSPA13 CNOT7 METTL2B ASAP2 CIP2A SERPINF1 PLEKHA2 CWF19L2 LEMD2 SEC61A2 PLEKHA3 ZNF407 MIS18BP1 SPPL2A GAB1 PCID2 RNASEL CHORDC1 B3GAT3 RDX VPS45 UBE2N ARL5B MPP1 CD109 MAFG RASSF2 TDP1 NT5C2 CEP76 RPS10 CFAP251 CCDC66 ZNF670 RBMS1 GLRX ZFYVE1 XRCC4 TMED8 TSEN15 PSMG3 ORAI2 DPY19L4 MKS1 ZNF280C SKA3 PPIL4 REPS2 TSPAN15 HECTD3 TXNDC9 ENPP3 WDR7 NUB1 CIBAR1 ZFAND2A SETX PLEKHA1 ANKAR DCBLD2 RBM24 OR51G2 BIRC2 CNN2 CGGBP1 SBNO1 TMTC2 CLCN4 TDG MYD88 PRKCA HMGA1 FKBP3 ABCA5 SENP1 BLVRA ERF NELFCD ZNF594 ABCE1 RTCA ARPC1A OASL MRTO4 SH3BP4 NUP214 PAGE2B HAT1 TNRC6A UBE2H DEXI DERA POP4 RAE1 SAMD15 HACD2 ANLN THAP2 DNTTIP2 ARHGEF26 TRAPPC8 ACER3 CDC37L1 MIX23 SAV1 UBL7 FLNA ANKRD16 SLC9A1 UACA LSS ACTR3C BAZ2B SFT2D2 BAAT FGD6 KCNMB4 PEG10 EGLN3 STOM PXYLP1 WASHC5 N4BP2 IFNE CHST11 UXS1 ASCC1 PPID ELF4 DNAJC16 VPS29 FRZB DENND4C ZNF292 ST3GAL6 ZFHX3 SLC44A2 USP2 HBS1L MLPH HOOK1 NMI ARID4B DCLRE1C ORMDL1 ZNF654 MAGI3 RNF34 PPIH MYLIP ST6GAL1 ADA UCK1 YIPF6 COBLL1 SINHCAF RBM14 RNF213 KLK6 HOXA4 BPTF VPS18 ATL2 BRIP1 DDIAS GSK3A ZNF140 SWAP70 BCLAF3 GLO1 WHAMM GORAB TET1 CDK5RAP2 SKIL PLEKHG2 PRR11 STX7 LIFR RAPGEF2 P4HA1 SKP1 MORN2 DNAJB14 GBA2 ASAP1 MSX2 GPN1 SYPL1 BIVM CD9 HTATSF1 FGF19 H2AC15 NRM TAX1BP1 STK32A SRFBP1 SYNRG CAB39L MKRN1 GM2A GSTM4 KLRB1 WDR43 INIP PMEL OR5V1 SGO2 KPNA1 FAR1 CDKN1B MTX1 MGME1 BHLHE40 SUB1 FN3K CENPW UBQLN1 SMC2 BSPH1 PPP4R3B TUT4 MTFR2 CCDC68 DMPK GTF2H5 ANAPC11 CTSK SAT1 ATP2B4 CSNK1A1 SLU7 DDX60 CREBZF USP13 LIPT2 ATP13A3 CNOT8 FRMD6 MPHOSPH9 OIP5 KIF5C MICA PSPN TRAM1 ANKRD36B SREBF2 SLC35B1 CREB3L3 TEFM DLGAP5 WFS1 GATB RAB5B CRY1 NHLRC2 BBOF1 SPEN KIN SESTD1 MIGA1 ABTB2 B4GALT1 TSPYL2 ASPM TBC1D7 SIKE1 EMG1 FIG4 RBM27 CBX5 LEPROTL1 MND1 MTM1 PPP2R1B HNRNPU AFG2A EOGT SMC5 E2F5 SLC36A4 MDM4 INTS6 GJB7 SECISBP2 TRERF1 GOSR1 ANKRD12 IL1RAP SRPRA CETN2 SSR3 CEP19 ADAM32 USPL1 GPR15 CAPNS2 ROCK2 RIDA ZFAND6 THBS1 EDEM1 LCP1 MAP4K5 SLBP DDX4 KCTD6 SUSD4 SMC6 DIPK1A DRAM2 MICALL1 BLTP3B TAF1B MTX3 XRN2 DNAJC10 HMGB2 MED20 BMP2K TMA16 ZFYVE16 QSER1 RAI14 SCD SLC10A7 ARCN1 NSL1 KIF2C ZNF507 UBE2NL RNF43 ZDBF2 ZBTB34 RHPN2 ZNF778 UBALD2 HMGB1 ZNF138 EIF4G1 CYP24A1 SRPX2 ZCCHC2 GGNBP2 CENPF DNM1L PIK3CB MSMO1 NDUFAB1 SUV39H1 SOS2 RAB14 TUBB4A ARID2 DHX40 CBLL1 KIF5B RNF168 FDFT1 FANCD2 RPN2 RNPC3 RBX1 MRPL16 CPOX PSTPIP2 DHX33 FSCN1 NCKAP1 CEP290 DHRS9 ATP6V1D ANO6 CARNMT1 HOXB7 ANP32A BNIP1 DRP2 ELOVL6 ISCU IFIT3 ARHGEF10 CCAR1 EMC4 PARP14 SHCBP1 CCL24 CTTNBP2NL FHIP2A LGMN PIK3R4 ATOSB FLOT1 VBP1 PLCH1 IDH1 SPARC ENPP1 ACAP2 RBM12B MAD2L1 UTP23 ZNF280A PPP4C ZNF844 NXPH1 DHCR7 FAM20B CHIC2 ADGRB3 ZSCAN21 MDC1 FHOD3 EXOC8 RABEP1 RAB12 XPO4 BCL2L12 SH3RF2 IFT38 HNRNPD SCRN3 DEDD2 MAP2K4 IFNAR1 TAS2R8 RMI1 MAN1A2 PCYT2 SSX2IP LPCAT2 SSR1 STMN1 LDHA BANF2 TGM2 GCC2 TCHP FUS SUCLA2 PARPBP FAM110A DTX3L CENPC SAMTOR ASTE1 TAB3 DUSP10 FLVCR2 ERRFI1 WASF3 PSIP1 PDE4DIP MFSD11 GALNS GIN1 KRT8 MIIP RAB11B BCLAF1 HOXB3 COG7 RAB3B KDELR1 TUG1 TAF2 FAAP24 HINT3 TNKS2 LLPH ARFGEF1 KBTBD7 CCDC150 ACBD7 MISP COX7B RAB18 MMGT1 THRA LARP4 PLAC8L1 IRF1 BTBD8 TMEM272 SNX12 RMC1 ZKSCAN4 SNRPG KIF20A ITGA5 PPP1R12A TLK1 LUZP1 RAD17 AREL1 ZNF792 TAF1 RPS6KB2 KRT7 PRPF38B HIP1 TIGAR LMNB1 KBTBD2 CDK6 DERL2 TAS2R13 ATG4C MCM5 AAAS SACM1L SHISA4 SPAG1 ATXN1 COMMD8 DYNC2H1 CRYBG3 CDK1 SMAD3 PIGG PHAX DPP8 LCORL AGMO BLM MCFD2 CLASP2 PPTC7 AVL9 RAB31 MTMR11 AASDH ABTB3 KIAA1328 SGTB POLR2A PARG GNAI3 DMAC2 WBP2 MTA3 RIMOC1 PPP2R5E PFKFB4 AKAP9 PPP4R2 PALB2 TTLL7 MSS51 DNAJC27 NEK3 HNRNPA2B1 PMM1 PIM1 SLC35A3 TOMM20L PFDN4 ANAPC16 TET2 MAGEB5 IFT88 IFT81 FAABTP POU2F1 GPN3 MGST1 PASK CKAP2 ETV1 ARMC10 NKAP GOLGA1 PRPF40A ACSF2 TICRR YIF1B ZNF684 CCDC12 SASS6 SLK PSMC2 FBXO32 KCTD9 PSMA5 ZC3H13 PLAAT2 TTI2 LMAN2L LMAN1 CSRP1 RC3H2 ZNF607 ACYP1 UGT2B7 NCOA3 MSH2 ERG28 HOXA7 PARP2 UBN2 DDX28 LMO7 ZNF510 CFAP418 ASB9 CAPRIN2 TXN IBTK CIB2 PIGK WEE1 BBS12 TAS2R46 PCOLCE2 RSPRY1 NAT1 ZC2HC1A GABPA IFT56 MTMR6 RBM47 GLIPR1L1 TMEM184C CHMP5 PIK3C3 SLC2A1 HSD17B13 ITGAV SELENOW SIGLEC16 IRF9 EPB41L4B NUDCD2 ACTN4 PPP6R3 S100A4 TSC1 ZNF613 MILR1 ALDOC MIER1 MEST MTRR CLMN KIAA0586 CCNT2 CENPE TBKBP1 PLEKHG7 SLC5A6 GEN1 WDR25 SPIC VPS4B PLSCR4 RRM1 MRPL19 SFXN1 MYL12A MAP3K9 TAOK1 ACAT2 DLD KMT5A PDCD10 SCML1 KIFC1 PCDH12 SF3B1 GRHL3 LGR4 TYW5 PLS3 MTX2 SLC19A2 POLE2 REEP3 COASY TGFBR3 APOBEC3B RRM2 NIPA1 HCN3 SNRNP48 ENC1 UPP1 RAB10 RAB27B HFM1 ANXA2 CMTM7 YTHDF3 IFT22 SELENOP H3C1 ATP6V1B2 QKI GLT8D2 ADAM9 NUP88 PPAT NEBL ABRAXAS2 TBCB UGGT1 ZSWIM1 MICU2 BBS4 AUNIP SCPEP1 IFNAR2 PDCD6IP WIPF2 MBD4 FBXW11 TRAF5 CTSV DBF4 SENP6 RTTN SLC35B4 SLFN12L RIPK1 DDX19B RNF115 LIN54 MTBP FASTKD2 ZNF385A ODF2 IFIT1 GPSM2 XIAP DEFB127 NDUFB10 POC1A STARD8 MED4 SVBP CPT2 UEVLD HIBCH ZCCHC8 NOTCH1 NDUFA2 C2orf66 PPM1B CDCA8 IRF2 TRAF3IP2 SAXO6 ACOX2 FAM234B RAB11FIP2 MRTFB PAXIP1 EXPH5 GRAMD1B ZFAND5 DDX25 SGMS1 ANXA9 ODR4 TNRC6B MINPP1 REG3G SERTAD3 RPN1 BAG4 TMED6 OR2W1 ENY2 H2AC4 CDH8 EFHC1 TBC1D15 SYCP3 C2orf76 PSMD9 UGDH ANGPTL4 C5orf15 TGDS PARP12 TPRKB GOLT1B MET CMTR2 STX1A PRKCH TTC7A KLHL2 EIF2AK3 APH1B MAPK1 GALNT7 CMC2 TNPO1 PIBF1 IFT46 HSPB8 B3GNT5 AKT3 KRR1 CPAP CHERP VPS54 ARHGEF11 SOS1 ASF1B METTL13 TUBB4B CLU KRAS RIMKLA TMEM242 TALDO1 RAD21 CIRSR SCNN1A CEP295 MMP1 LTN1 CCSER2 FUBP3 GTF2E1 COG3 DTYMK TUBD1 EFHB RIT1 NIPSNAP3A ZNF772 CAP2 NBEAL1 AKAP10 USP19 TAOK3 NDC1 BHLHE41 ASH1L PLAT ELK3 LOXL2 CCL26 PIK3CA ZC3H15 TTC5 MINDY2 ATP11C ID2 XKRX SH2D1B RTN3 CD36 CNOT6 UBE2L3 HOXA2 ECM1 CLASP1 GARRE1 ZDHHC20 BRCA2 LYAR ANKIB1 UPF3B NCMAP TMEM53 TMT1A IGSF3 KLK7 VWA5A ARMC8 FUNDC2 ELOB PALLD MMD SLC22A23 COG2 GBP7 KMT2A PSG6 PPCS HTR1D NEDD1 GPBP1 GPR180 SPAG6 NPFFR2 ASXL2 ARHGAP29 MTMR12 CYP4F22 ZYG11B SLC25A53 SCAMP2 RRP15 SLC16A10 KTN1 CNTROB DNAJB1 H2AC21 TRIP11 PCGF5 KIF3B NOL12 TRAPPC13 SLC38A12 GABBR1 FGF14 NUP58 CALU SACK1B TMEM51 UTP20 CLDN12 SH3GL1 GTF2E2 THOC2 MTRF1 ATRX TOMM40 RHOF BDP1 MITD1 DDX60L EPB41L5 TAF13 TCERG1 ZNF519 DTWD1 SAMD9 OR8G3 PTPRE RPS6KA2 RAPGEF1 CUL5 GLCE RAET1E SOAT1 KRT18 NSD1 GPC4 ADNP DNAJB4 PTPN12 RLF ZSWIM8 FAM168B ANKRD7 SRRM1 FBXL14 WASF2 SMARCAD1 LACTB PLTP IL6ST SPATA7 SCG5 KIAA0825 ZNF175 UBXN2B PDE11A ST3GAL5 MICB OTUD4 TUSC2 GPR75 VPS50 UTP3 SHLD1 ITGB1BP1 PFDN1 RPL15 AGFG1 NRBP1 RPRD1A SLC12A2 SUMO3 GXYLT2 PIGF ANKRD28 LEO1 PLD1 RAB23 MAPKBP1 ARMC7 CRYGS VKORC1L1 MRPS23 WWTR1 TSLIG2 TMEM260 OR4C13 HOXA6 DIAPH3 LIN9 VPS13A POLR2J RAB3IP GGCX NUP35 ZKSCAN3 CDKL5 CILK1 FBXO33 TP53INP1 IWS1 MBTPS2 TMF1 CYB5R4 PTCH1 USP8 ZMYM1 MAP3K2 UTS2 ANKRD52 DCLK2 LUC7L3 SMYD2 SDHC MIER3 CEP162 PRDM9 DCAF15 CFAP44 GOLGA5 SULT1C2 LRRIQ3 ANP32E CYB5B RNF169 SERBP1 ZNF430 CEP97 NXPE3 SP100 EPHX1 JHY TGFBR1 OBI1 TWSG1 TXNDC8 MOB1B HES1 RHEB MYBL1 GABRQ AGPAT2 ZNF850 VPS33A PIP4K2A KRABD4 GAS2L3 CEP128 KDM4D NFYB ARID3B LRRCC1 TRIM52 DDAH1 AKR1B1 MLLT3 DEPP1 ACOT13 RTN4IP1 PLLP HAUS6 ITGB5 XKR3 HUS1 MPV17L2 ABHD3 ETV4 WDHD1 SH3BP1 ZNF75A GTF2A1 LRIF1 EMC3 CORO2A SPATS2L PIP4K2C ATP6V0A2 CNGA1 KPNA2 ELOVL3 LRIT3 SIX1 STPG1 UHMK1 MTFR1 PLOD2 ESCO1 CAVIN3 NR2C2 ICE2 KNTC1 DYRK1A LIMA1 CEBPZ DPCD IRAK4 ASB12 SMURF2 NUP107 ANAPC2 CAMTA1 CYP4F11 RBPMS RRP36 CWC27 LIN52 NR1D2 NUP50 RGL1 GEMIN7 TMEM60 NAA25 MAP3K20 MMS22L PGP KNSTRN ARL4D LRRC40 SON HMGCS1 CRIP2 NFE2L3 IGF2BP3 MRPL33 CETN3 ALG13 OSGEPL1 PCLO CEP63 TMED5 EME1 OR1A1 CDS1 BCL6 NEMP1 CCDC186 CEP192 OR9H1 ETV5 LATS1 MAPK6 HMMR MRPL13 MYRF AGGF1 LZTFL1 HIF1A CA5B TIAM1 ADAT1 ATE1 MYSM1 NEU1 ROPN1L KATNAL1 CENPI FKBP11 SMAP1 OR2B8 NDUFB11 RBP1 PHKG2 RAD1 JMJD1C CEP152 INPP5F COPB1 ANKRD40 VARS2 HASPIN BLOC1S6 GEMIN8 SPDYA HOXC5 LMTK2 SORBS1 MCM2 TSPAN13 QRICH2 AGBL1 ARL8B RBIS MERTK KLHL5 MELK DHRS3 OSCP1 PLIN4 P2RY2 CDON CEP135 CFAP70 TMEM45A FGFR1OP2 SEL1L STRN3 TMEM50B SHLD2 H2AZ1 TXNDC16 LSM3 PLEKHH2 EXOC5 MAP1A CRABP2 SLC67A2 SLTM MYDGF FBXO7 YTHDC1 USP45 LSM5 TSLIG3B USP30 STARD3 SLC36A1 JAK1 RP2 PLEKHA8 SECISBP2L THAP10 ATL1 ENTPD4 LEMD3 ORC2 OR51V1 TOM1L1 PECR LZIC SLC39A10 CDK2AP2 LIG4 DHX9 GPR21 PPP3CB RNF19B HMBS ANXA3 SLC25A52 CDK19 BRMS1 ELAVL1 SMIM19 ERMP1 NDUFS4 RELA TBX18 DPYSL2 MBOAT1 GGH DNAAF11 ZNF639 EFCAB7 CDA C18orf54 LRRC46 PPM1A RHOG LMBRD1 DDX3X CEP112 BCAR3 NCOR1 CDPF1 C1GALT1 OXTR RAPH1 DDR2 TMEM54 GFRAL DCPS RBM22 CLOCK ERI1 PDK2 GLIPR1L2 NPHP1 RNASE3 UNC13D SCAMP3 TBC1D23 MATCAP2 KLHL41 KNL1 DICER1 KIF2A DNAJB7 LMNA C12orf75 IER3 PFN1 RALGPS2 TAF6L ANKS1A KIF11 STAG1 DDX46 H2BC13 POLR1D FBXO28 PXN VTA1 LRMDA CPLANE1 MYO9A TEX36 RNF26 LRRC19 PPP2CB POLR2K DCP2 BORA H2BC9 KIF4A CRTC2 C10orf88 UBE3B ZCCHC4 OR4P4 PHTF1 CCDC82 ATG16L1 WDPCP CDCA2 NFE2L2 CEP57L1 DNAJC9 PNPLA8 AIRIM MCM9 EPCAM SLC10A5 CDC25C MIA2 MALT1 ACVR1 SCYL1 C3orf38 POFUT1 ZMYM4 RYBP ERCC3 ATMIN CUL4B RGS9 FAM43A MLLT11 LRRFIP1 RALB AIP HELLS TMEM43 USP33 NOP58 RASSF6 PDP2 ST8SIA6 TBC1D20 RBM45 ATG5 FEZ2 KCNAB3 H1-2 SMC4 TTLL5 RHOT1 TMEM87B ZNF484 NIF3L1 CBR4 SLC16A4 TRIM25 TRAIP PPARD PANK3 ELMOD2 BCAS2 BUB1B PIH1D1 USP53 MRS2 RPS6KB1 GPRC5A LRR1 NRIP1 SEMA4B POMK BRWD1 CHAMP1 SVIL GUF1 LSMEM1 CTDSP1 ARHGEF28 CCDC14 OR5K3 HOXA5 SCAF11 TXN2 TERF1 NSDHL HOXA10 LARS2 E2F7 CENPK HPS6 ZNF248 ADRM1 CASD1 MFAP3 P2RX7 MTF2 IFT80 INSIG1 STAM2 CLN5 FRMD4B MAPK9 PDXK POC5 BUB1 CD81 PNN STPG4 STS MRPS18C NTAN1 KCTD2 SEMA3C DPRX MSL3 FZD2 IFT54 MUL1 FNIP1 KAT6B CDK2 COPS5 PLEKHM3 ARHGEF18 NUBP1 LAMTOR3 MAGOHB DENND5B FLRT3 HELB TTC22 NEO1 CREBRF MYO15B SMC3 H2BC14 GNS PIP5K1C USP31 LIPG HOXC13 AKTIP ARHGAP11A ARLN CORO1C SREK1IP1 MRE11 ITPK1 CWC15 SKAP2 ENAH TMEM208 MRPL9 PCIF1 TOB1 CNTRL METTL4 H4C13 CENPU SEC24A PYROXD1 DHPS OR52E1 SLC6A9 RDH11 CDC23 SLC7A6OS ENDOD1 DNAJC15 SYCP1 SPICE1 PLK1 ECT2 RGS21 COMMD7 ENTPD7 BCL2L15 ECHDC1 ITGA2 FBXO8 ARL13B KRT6B LPGAT1 FMO5 PRP4K NXPH4 FOXN2 PRSS8 ZNF230 ZBTB33 HMGCR VTI1B TMEM92 RAD9B DNAJC17 ANKRD10 NMU PBK USP38 ANKRD46 PAK3 DBP GOLM1 STARD4 SLC35F5 ANAPC10 CENPH CCNE1 NUCB2 FMR1 TINAGL1 IL20RB SCYL2 GPATCH11 USF3 GOLM2 ZNF148 AZI2 CEP55 SNX2 SMPD4 ESF1 PDGFB PIK3C2A MOSPD2 SEMA4F NSUN3 CDK5 LRRN4 NUP85 CDKL3 SGCB DIP2B DOLPP1 TRIM38 JAZF1 SOCS2 USP16 PHLDA1 RPS6KA5 RNF38 TRIM2 TBC1D22B GOLGA4 BBX TMEM70 DEPDC1 GNB2 PEX12 LRRC66 FAF2 CASP9 NAGK EMC8 PER2 AIDA TMEM170A MOSPD1 GOLIM4 ARNT SNTB2 RFESD ARHGEF3 SLC25A44 DPP9 TM2D2 ALYREF TIMM23 DENND2C PPM1K MCU TACC1 IQGAP3 GULP1 WRAP53 OR2T4 ABITRAM POLQ GZF1 CCDC167 RESF1 LYRM4 VSIR PTGER2 SLC43A2 SACK1D RFX7 MNS1 USP1 CWF19L1 PELI1 OSGIN2 CFAP20 ZNF830 EZH2 GDAP1 IFIH1 PRAG1 CLPTM1L WBP1L TTC39C HPF1 CYP26B1 XPOT LUZP4 CCT4 GADD45B NOD2 SDAD1 TMEM209 C5orf63 DYNLT1 RMND5A MFAP1 PLS1 STATH RUFY2 GRK6 IK ZDHHC3 C5orf22 NAIP ACTR6 MED8 THUMPD1 TMOD3 METTL14 CD2AP VIRMA CPPED1 ZNF644 MSH6 MED12L FARS2 ZNF318 CUL2 KAT2B UROD DSG2 TMTC1 C10orf67 C21orf91 JAK2 HSH2D ZGRF1 ZDHHC17 PGBD1 CARD8 ADCK2 AURKA SLF2 EXOC4 CDC5L ETNK2 DUT POR ATF7IP2 SLC12A6 RTKN2 AFG2B RWDD2A ESCO2 MINAR1 HOXA1 PTPN3 LYPD3 GSKIP RSRC2 GTSE1 SMPDL3A OR1J4 PIKFYVE CRISPLD2 PKNOX1 KDM7A ODF2L FAM151B IFT172 ADTRP VDAC3 S100A3 NUCKS1 RNF11 OAS3 ATP6V1C1 SNAI2 DCAF10 IPO8 ERAL1 URM1 DEK SKIC3 F2RL1 TMEM115 PHAF1 CCDC59 RPRD1B TAS2R19 POPDC1 PPP4R3A ZNF701 NREP TIPE1 C1orf54 SNRPB2 CEP350 POGZ KAT8 ZWILCH PSMA2 LGALS13 CFAP97D1 KIAA0040 UBE2R2 RRAGC TMEM126A MKLN1 LARP6 RNF4 STIL JMJD6 SRP54 PEX14 RNF141 GRK5 ZFP37 RBM23 ADAMDEC1 NPAT ACAA1 ATP11B POLR1F KIF18A ALKBH8 NAP1L4 H4C4 PLPP3 CAPN5 PRELID2 SLC2A3 GSR VEZF1 MEIG1 KIAA0753 SPA17 CLEC4E SPG11 SLC35D1 CD226 RNF2 PIERCE1 SESN3 CMAS ST14 KIF23 AAK1 ZNF619 CLCN6 ITSN2 FURIN KDM5C CKAP5 H2AC20 PXMP2 ZNHIT6 CDCP1 ERBIN GOLGB1 EHHADH SULT1E1 SLC9A6 TUBA4B ANP32D DNAJC13 TLR3 DEPDC1B RECQL SYT11 ZMAT2 LYRM2 LMLN TRAPPC14 KRT80 ARFGAP3 PSEN1 STX10 SEC62 GDAP2 MTLN LPAR5 GOLPH3L GMNN RBBP6 THEM4 LCA5 AXIN2 SNX9 TIMM50 RFC4 OR4C6 PRAMEF2 CD274 PPIG CCDC88A SAP30L IVL GRIA3 SNRPF CNNM4 PPP4R1 NAV2 HMGN4 IDI1 BRI3BP BNIP3L ERI2 CEP15 GEM GRAMD2B H2BC1 ZNF14 GPRC5C TK1 RAB9A SPP1 SPINT2 MCOLN1 MAP3K3 PCYOX1 MIS18A ORC3 FRS2 CAPZA2 KIF27 ATP6V1E1 B3GLCT NEK2 PIGT IL10RB C6orf89 SLC2A12 MACF1 ZMIZ1 ABCC5 GPX8 SCAPER PHC3 ABCD1 CDC14A C12orf57 TESK2 TRIP4 SETD2 RASSF5 PSMB3 TTYH3 IFNLR1 HSPE1 HNF1B LDAH HJURP FERMT2 NR2C1 LRRC49 ZMYM3 SNAP23 RAB7A MRAP2 TLR1 RERG FBXO3 PRIMPOL NCAPH TECR SLC11A2 EDEM3 EIF1AY LARP7 OR13D1 TENT5C ARFGEF2 NAA30 ISOC1 MED14 ANKLE2 SYTL2 STAG2 GPATCH2L KCTD3 SKA1 BET1 RNGTT GNPAT ATXN7L3 OR6B3 AHNAK2 BLMH SPC25 HCCS FOXM1 RPS19BP1 PHACTR4 TMEM37 CEP120 MTFR1L C5orf34 LRP11 CCDC138 CRADD NSRP1 VN1R2 SMAD1 TMEM64 DNAL1 HSCB OR12D3 RHOBTB3 PAFAH1B1 STAM ABHD13 TFAM DNASE2 YIPF1 MSRB1 TMEM50A CLSPN ATRAID ACAA2 EMC9 NAA16 FIRRM NEMF PSMC6 TBC1D8 MMP26 FERMT1 SMARCA5 ZKSCAN8 PLEKHA5 CCDC191 ERMARD ZBTB3 CBLB S100A10 ZFX MRPL43 ZBTB44 CLDN6 PPWD1 BAMBI HYLS1 DDX39A TAB2 COMMD2 H4C5 TCTN2 RAD50 NUFIP1 MFSD2A RAB8B TPR TAF5L EBP ASH2L IMPG2 POLR3F COMMD10 GIPC1 OR5W2 PPP1R15B POLN EIF1AD ATAD5 UHRF1 ADIPOR1 ALS2 RNF217 GLI2 PRPF39 EID3 ZNF326 NRBF2 SMAD6 TTK DYNC2LI1 EIF2AK2 PGS1 ATN1 YES1 STRBP RBM25 KIF3A LNPK PPARA WDR26 CKAP2L TBC1D2 ZNF83 NUDT1 BMPR2 PALS1 MREG RNF103 THOC1 ZNF2 GAN CPEB4 MT1F TAF6 MPHOSPH8 SORL1 SLMAP HOMER1 UBE4A S100PBP ARL6IP5 PDE4A AOC3 STK38 MIPEP TCEA2 ING2 MSANTD2 MAP3K7 APC CCDC97 RBM4B TXNDC11 RAD51AP1 CHCHD1 CCDC86 GRAMD1C DCP1A CLTA MYADM PIM2 TAS2R50 TMPO KIF20B CYP4F12 TMEM203 HDDC2 MAGED2 MBOAT2 MB21D2 RHBDD2 KATNA1 UBE2C ARHGEF6 WDSUB1 PPHLN1 F2R TOR1AIP2 MBNL2 CYREN KICS2 CFL2 SCARB1 KLHL36 DAB2IP CIAO3 TROAP GID4 DDX18 MLF1 TPMT KIF22 WAPL TRAK2 ETAA1 INO80C TOPBP1 JKAMP LYG1 KIF18B TIAM2 ACER2 SNX6 YWHAE STIM2 MTMR10 SPINK2 DAZAP2 KRIT1 GPATCH1 MRPL44 DBF4B CCNF SGO1 TPX2 GNG2 LRRC47 ARF5 ERAP1 CDH1 DNAJC2 SPOPL CCT6A CNNM1 BOD1L1 TMEM65 AGO3 NOC3L FAM171B CIPC EIF4E SERPINB1 NIPBL LGALS14 PGM3 RCOR1 KLF12 ACTR1A RTN4 DNAJC11 API5 ZNF24 PTEN ELOVL7 RNF13 KHK SENP5 CDC20 SLC44A3 DUSP19 OPN1SW KIF14 SLF1 GPS1 YTHDF1 ANKRD49 RSRC1 DCAF17 OGFOD1 MKI67 CDCA4 ERCC4 NUSAP1 KMT2E LRRC39 FAM217B DSCC1 HELQ DBI ZNF311 NDUFB6 PLEKHG1 KGD4 FHIP1A GSTCD CRYZ DBT TAF8 TRUB1 MIA3 SYNJ2 CXXC5 STK17B CHKA TYK2 MS4A3 SENP2 TAF4B FANCM METTL18 CBFB HPS3 NUF2 PHYHIPL PPP1R2B KLHL15 AKAP12 DERL1 EVI5 GNE CCNA2 FBXL5 RAB3D BRMS1L STX8 ZCCHC12 ADD3 CMTR1 GLS2 AHNAK PHF20 PDS5A TOP2A CALCRL NR1D1 MOB1A TNFRSF1A CNOT4 KLHL11 MBNL3 KDM1B FAM89B XRCC3 CYTH3 PINK1 MCM8 GNPTAB RAD18 TENT4B TBL1XR1 GNA13 RNF20 ASPH ARL6IP6 CASP8AP2 HSDL1 CNOT11 NDC80 ZNF143 MRPL37 POLDIP3 ARL6IP1 IKBIP CTSB MTNAP1 IL22RA1 C18orf21 TAS2R20 SPAST ZNF345 HROB XPO1 CRIPT H2AC17 C1orf52 SPATA31G1 TYW3 HIPK1 LYPD6B PHF11 COA5 NXN IFRD1 PAG1 IFT25 SPRY4 TAF5 PYDC2 ZBTB24 PDCL CFH SLC38A1 RO60 GFER TRIM69 DEFB136 ZNF799 MASTL LDLRAP1 SPMIP4 ZNF675 LTBP3 OVOL1 FLCN CCDC121 TACO1 NDUFA7 KXD1 NUFIP2 PPP1R2 SNRNP27 TTC14 KLHL28 PANX1 ERLEC1 H2AC1 NUP62CL UGGT2 FBXL18 SRSF10 PIH1D2 GLMP SLC15A2 FCF1 ZBED8 RAB1A STX3 TMEM41A EFTUD2 GALM RAB28 ENPP6 STAU1 DAXX PCGF6 HBZ MAPRE3 TGFBR2 GABPB1 CWC22 SPAG5 FRK ERCC6L RNF167 INO80D ST3GAL2 PIGA ZXDB IDH3B RFC1 TMEM154 HCFC2 MTERF3 GCFC2 ATP5PF NCAPG RPAP3 TRIM47 TAGLN2 FGD4 FOLR1 TOMM20 G2E3 SULT2B1 H3C2 NECAP2 CDKL2 SERPINB9 FGFR1 SMCHD1 PDLIM5 ABHD2 NSD2 ZSCAN26 DCUN1D1 TRIM41 ARSK TBC1D13 PPM1H H2AX MAGT1 RNASEH2B ARFIP2
